Source: Rummagene, which extracts columns of genes from supplementary tables. Genes are given as human symbols even where the study used another organism, and not in the table's order.

Genes (1107): AAGAB, AATF, ABCA13, ABHD12B, ABL2, ABLIM2, ABR, ACAD9, ACBD3, ACER3, ACOT11, ACP7, ACSBG1, ACTN4, ACYP2, ADAM12, ADAM29, ADAMTS17, ADAMTS2, ADAMTS9, ADCY8, ADGRB1, ADGRB3, ADGRL3, ADH1C, ADIPOR1, AFAP1, AFF3, AFG1L, AFMID, AGBL1, AGK, AGTPBP1, AJAP1, AK9, AKAP13, AKT3, ALK, ALKBH3, ALLC, ALX4, AMPH, ANK2, ANKRD44, ANO1, ANO2, ANO4, AOPEP, AP3S1, APCDD1, APP, AQP3, AQP4, ARB2A, ARFIP1, ARGLU1, ARHGAP15, ARHGAP19, ARHGAP44, ARHGAP8, ARHGEF10, ARHGEF28, ARHGEF7, ARID1A, ARID1B, ARIH1, ARK2C, ARL4A, ARL8B, ART3, ASB2, ASPH, ASRGL1, ASTN2, ASXL2, ATAD5, ATF6, ATF7IP, ATP11A, ATP23, ATP2B2, ATP6V1C1, ATXN7, AUTS2, AVIL, B3GAT1, B3GNT2, B4GALNT4, BACE1, BACH2, BATF, BCAS1, BEND4, BFSP2, BHLHE40, BICRA, BLZF1, BMP2, BMP6, BOD1L1, BRCA1, C10orf88, C11orf87, C12orf75, C16orf78, C18orf63, C2orf42, C5, C6orf118, C8orf34, CA10, CACHD1, CACNA1A, CACNA2D1, CACNA2D2, CACNA2D3, CACNB4, CACNG1, CADM1, CADM2, CADPS, CADPS2, CAMK1D, CAMK2A, CAMTA1, CAP2, CAPN10, CAPN11, CAPS2, CAPZA2, CARNMT1, CASP7, CATSPER1, CCAR2, CCDC126, CCDC138, CCDC148, CCDC192, CCDC3, CCDC30, CCDC40, CCDC85C, CCDC88A, CCDC88C, CCKAR, CCL17, CCL25, CCSER1, CD80, CD82, CDH13, CDH18, CDH2, CDH20, CDH22, CDK14, CDK6, CDKAL1, CDKN2B, CEACAM4, CELA1, CELF2, CELF4, CEP131, CEP162, CEP290, CERK, CERS5, CFAP299, CFAP54, CFAP92, CFDP1, CFTR, CHD6, CHID1, CHL1, CHMP3, CHST6, CHST9, CHSY3, CLCC1, CLCN7, CLDN1, CLDN14, CLEC12B, CLEC3A, CLRN3, CMIP, CMSS1, CMTM7, CNBD1, CNEP1R1, CNGA3, CNIH3, CNKSR3, CNNM2, CNOT10, CNTD1, CNTN1, CNTN4, CNTNAP2, CNTNAP4, CNTNAP5, COA3, COL23A1, COL25A1, COL4A2, COL6A5, COLEC10, COLEC12, COP1, COPB2, COX7A2L, CPA3, CPAMD8, CPEB1, CPNE8, CPQ, CPXM2, CR1L, CRACR2A, CRB1, CRISPLD1, CSAD, CSGALNACT1, CSMD1, CSNK2A1, CST9L, CTHRC1, CTNND2, CUBN, CXCL8, CXXC4, CXXC5, CYCS, CYP1B1, CYP2W1, CYP4A11, CYP4V2, CYRIA, CYSLTR2, CYYR1, D2HGDH, DAB1, DAB2IP, DACH1, DCAF12, DCBLD1, DCC, DCD, DCDC2, DCDC2C, DCHS2, DDX1, DDX60, DEAF1, DENND2D, DGKB, DGKI, DHX32, DHX57, DIP2C, DIPK1A, DISC1, DISP3, DLC1, DLG2, DLGAP1, DLGAP2, DLGAP3, DLX2, DNAAF5, DNAH11, DNAH14, DNAH2, DNAJA2, DNAL1, DPH6, DPP10, DPY19L2, DPYSL2, DRAP1, DRG2, DSCAM, DSP, DTNB, DYNC2H1, DYNC2I1, DYNLL2, DYNLT2B, EBF2, EBF4, EBI3, EEIG2, EFR3B, EFTUD2, EGFLAM, EIF2B4, ELAPOR1, EN1, ENOPH1, ENPP2, ENTPD4, EPB41, EPB41L2, EPB41L4A, EPOP, ERBB4, ESR1, EVI5, EXOC2, EXOC4, EXOC6B, EXT2, EYA2, EYS, EZH2, FA2H, FABP6, FAM117A, FAM133B, FAM135A, FAM13C, FAM151A, FAM163A, FAM184B, FAM3D, FAM78B, FANCF, FANCL, FARS2, FBF1, FBN2, FBP2, FBXL17, FBXO25, FBXO32, FCN1, FER, FERMT2, FGF1, FGF12, FGF6, FGGY, FHIT, FHOD3, FILIP1L, FLT3LG, FMN1, FNDC3A, FOXD2, FOXJ3, FOXP1, FOXP2, FREM1, FRMD3, FRMD4A, FRMD4B, FRMD6, FZD10, G2E3, GABARAPL2, GABPA, GABRG3, GALNT17, GALNT18, GANC, GAS2, GAS7, GBX2, GCOM1, GCSAML, GDF10, GDNF, GET4, GJA4, GLCCI1, GLDC, GLIPR1L1, GLIS3, GMEB1, GNAI3, GNE, GNG12, GOLIM4, GORAB, GPATCH2, GPC5, GPC6, GPM6A, GPR158, GPR176, GPR31, GPR39, GRAMD2B, GRB14, GRID1, GRIN2A, GRIN2B, GRP, GSDMA, GSG1L, GTF2IRD1, GUCY1A1, GULP1, GYS2, H2BC13, H3C13, HACD2, HACD3, HAPLN1, HAUS2, HBS1L, HCAR1, HCRTR2, HECTD2, HEG1, HERC1, HHAT, HIVEP1, HIVEP2, HLA-DOB, HLA-DQA1, HLA-DQB1, HLF, HMGA2, HNF4A, HNRNPC, HOOK1, HORMAD2, HOXC4, HRG, HS3ST1, HTR1F, HTR3C, HYAL4, HYKK, ICA1L, IDH2, IDNK, IFNLR1, IGF1, IGF1R, IGF2, IGF2R, IGFBP7, IGHMBP2, IL12A, IL1RN, IMMP2L, IMPA2, IMPACT, IMPG1, INPP1, INPP4A, INPPL1, INSIG1, INTS6, IPCEF1, IQCJ, IQCK, IQGAP2, IRAK3, ITGAL, ITGB6, ITGB8, ITPRIP, JARID2, JMJD1C, KANK4, KATNAL2, KCNB2, KCND2, KCNH1, KCNH5, KCNIP4, KCNN3, KCNQ3, KCNQ5, KCTD1, KCTD14, KCTD20, KDM4C, KIAA1328, KIAA1614, KIAA1671, KIF13B, KIF16B, KIF21A, KIFAP3, KIRREL3, KISS1, KIZ, KLF12, KLF5, KLHL2, KLHL29, KRABD1, KRT7, KYNU, L3MBTL1, LAMA2, LAMA3, LAMC2, LAMP5, LARGE1, LARS2, LBH, LCMT1, LCORL, LDB2, LDLRAD2, LEMD1, LGR5, LIMCH1, LINGO1, LINGO2, LIPA, LITAF, LMBRD2, LMCD1, LMNTD1, LMO1, LMO3, LMX1B, LOC102724428, LOXL2, LPAR2, LPAR3, LPCAT1, LPP, LRCH1, LRFN5, LRP1B, LRP6, LRRC18, LRRC34, LRRC38, LRRC40, LRRC4C, LRRC63, LRRC7, LRRFIP1, LRRN4, LSAMP, LSM6, LTF, LTK, LUC7L3, LUZP2, LY6D, LYPD6B, LYZL6, LZIC, MACROD2, MAD1L1, MAL2, MAP2, MAP3K20, MAP4K4, MAPKAPK5, MARCHF1, MARVELD3, MAST4, MATN3, MBOAT2, MCPH1, MCTP1, MCUB, MDGA2, MDM2, MED12L, MEF2C, MEOX1, METTL25, METTL2A, METTL2B, MEX3B, MFAP3L, MGAT4C, MGAT4D, MGLL, MICAL2, MITF, MLYCD, MMP16, MND1, MRPL12, MRPL55, MRPS5, MRTFA, MSRB3, MSX1, MT2A, MTARC2, MTERF4, MTG1, MTMR7, MTPN, MTRR, MTSS2, MTUS2, MVD, MYBL2, MYH9, MYO16, MYO1B, MYO1H, MYO3B, MYO5B, MYOF, MYPOP, MYRIP, MYZAP, NAA25, NALF1, NAV2, NAV3, NCALD, NCAM2, NCAPG2, NCOA5, NCOR2, NDRG1, NDST1, NDST3, NDUFA12, NDUFB2, NDUFC2, NEBL, NECAB2, NEK7, NELL1, NEURL3, NFIA, NGEF, NKAIN2, NLRP5, NOL6, NOS1AP, NPSR1, NPTX1, NR2F2, NR6A1, NRAP, NRCAM, NREP, NRG3, NRXN3, NSUN6, NT5C2, NTM, NTRK2, NTRK3, NUDT18, NUMA1, NUP205, NUP42, NWD1, NWD2, NXNL2, OAZ2, OBI1, OCA2, OCIAD1, OGFOD3, OLFM1, OLFM3, OR11G2, OR2M2, OR51B5, OR52B2, OR52E4, OR52N1, OSBP2, OSBPL1A, OSBPL8, OSMR, OTOF, OVGP1, P2RY14, PACRG, PAFAH1B1, PAK5, PALLD, PALM2AKAP2, PARD3B, PARP1, PAX9, PCBP3, PCDH17, PDCD11, PDE7A, PDE8B, PDXK, PDZD2, PDZRN3, PEAK1, PEX10, PGAP2, PGBD5, PGCKA1, PHF21A, PHLPP1, PHOX2B, PHYKPL, PI4K2B, PIBF1, PIEZO1, PIK3R1, PIP4K2A, PITPNC1, PIWIL1, PKD1L2, PKD2L1, PKNOX2, PLA2G4D, PLCB1, PLCB4, PLCE1, PLCL2, PLEKHG1, PLEKHH2, PLXNA2, PLXNA4, PMM2, PMS1, PODXL2, POLR3B, POP1, POSTN, POU4F3, POU6F2, PPARD, PPARGC1A, PPIG, PPM1E, PPM1L, PPP1R14C, PPP1R2B, PPP2R2B, PPP3CA, PRDM10, PRDM16, PRDM5, PREX2, PRIM1, PRKAG2, PRKAR1B, PRKCE, PRKG1, PRKN, PRLR, PRMT8, PROSER3, PRR5, PRSS48, PRTFDC1, PSD3, PTPRA, PTPRD, PTPRM, PTPRQ, PTPRT, QKI, QRFPR, R3HCC1, RAB21, RAB30, RAB37, RAB3C, RAB44, RAB6B, RABGAP1, RABGAP1L, RAI14, RALBP1, RALYL, RAPGEF4, RARB, RASD2, RASGRF1, RBAK, RBFOX1, RBL1, RBM20, RBMS1, RBPMS2, RC3H2, RCAN2, RDH10, RGL1, RGMB, RGS13, RGS6, RGS7, RGS7BP, RHOBTB1, RIC8B, RIOK2, RIPOR2, RIT2, RLBP1, RLN2, RNF103, RNF150, RNF2, RNGTT, RNLS, RNPS1, ROBO1, ROR1, RORA, RPAP2, RPL11, RPN1, RPRD1B, RPS6KA2, RRH, RTN1, RUNX1T1, RUSC2, RXRG, SAFB, SAFB2, SALL4, SAMD9, SAP130, SAXO6, SBNO1, SC5D, SCHIP1, SCLY, SCML4, SCN2A, SCO1, SDC2, SDCCAG8, SECISBP2L, SELENOF, SEMA3B, SEMA3E, SEMA5B, SERBP1, SESN3, SF3B3, SFMBT1, SFMBT2, SGCD, SGCZ, SGMS1, SH3PXD2B, SH3TC1, SH3TC2, SHISA9, SHLD1, SI, SIK3, SIRAL2, SKOR2, SLAIN2, SLC10A6, SLC14A2, SLC15A1, SLC18B1, SLC22A15, SLC22A3, SLC25A13, SLC25A17, SLC25A37, SLC25A42, SLC25A48, SLC29A3, SLC2A13, SLC2A7, SLC30A1, SLC35D4, SLC6A5, SLC6A6, SLC9A8, SLCO1A2, SLCO2A1, SLFN5, SLIT1, SMAP1, SMAP2, SMARCA2, SMC5, SMIM12, SMIM31, SMKR1, SMOC2, SNAI3, SNAP23, SNAP25, SNAP47, SNTG2, SNX2, SNX29, SOAT1, SORBS1, SORCS2, SORCS3, SOX6, SPACA1, SPAG16, SPATA16, SPATA17, SPATA3, SPATC1, SPDYC, SPEF2, SPG11, SPMIP7, SPRED2, SPRTN, SRRT, ST6GAL1, ST6GALNAC3, STEAP2, STING1, STK10, STK32A, STK32B, STK4, STMN4, STMND1, STPG2, STX18, STX1B, STX2, STXBP5, STYK1, SUCLG1, SUGCT, SUMF2, SYN3, SYNE1, SYNE3, SYT4, SYT9, TAAR6, TACR1, TAF2, TAFA5, TAMM41, TANC1, TANC2, TAOK1, TAOK3, TBC1D15, TBC1D16, TBC1D31, TBC1D9, TBPL1, TBX3, TBX5, TCF15, TCF7L2, TCP11L2, TDRKH, TDRP, TEAD1, TEAD4, TECTA, TEKT5, TENM2, TENM4, TENT5C, TET3, TFCP2, TGFB3, TGM7, THOC5, TIAL1, TJP1, TLK1, TM7SF3, TM9SF3, TMBIM1, TMC2, TMED10, TMEM116, TMEM132B, TMEM132D, TMEM132E, TMEM135, TMEM161B, TMEM184C, TMEM231, TMEM237, TMEM39B, TMEM98, TMIGD1, TMTC4, TNFAIP2, TNFRSF10A, TNFRSF10D, TNFSF13B, TNN, TNR, TNRC6B, TNS3, TOGARAM1, TOGARAM2, TOP6BL, TOX, TOX2, TP63, TPP2, TPTE2, TPX2, TRAPPC10, TRAPPC9, TRDN, TRERF1, TRHR, TRIM21, TRIM3, TRIM61, TRIM63, TRIM67, TRIM69, TRIM71, TRPA1, TRPC4, TRPC6, TRPM8, TRRAP, TSNAX, TSPAN18, TTC28, TTC7A, TTL, TTLL12, TULP4, TXN, TYMS, UBASH3A, UBE2E1, UBE2F, UBE2G1, UBE2O, UBE2QL1, UBE3D, UBR5, UGT2B28, UGT3A2, UNC13C, UROS, USP12, USP47, USP49, UTRN, VAV2, VIL1, VN1R4, VPS13B, VPS26C, VPS41, VTI1B, VWA8, WDFY4, WDPCP, WDR25, WDR35, WIPI2, WNT1, WWC1, WWOX, XKR4, XPO5, YAP1, YES1, YIPF4, YY1AP1, ZC3H3, ZDBF2, ZDHHC23, ZFAT, ZFHX3, ZFHX4, ZFYVE1, ZNF112, ZNF135, ZNF180, ZNF264, ZNF366, ZNF385D, ZNF488, ZNF506, ZNF521, ZNF536, ZNF608, ZNF622, ZNF662, ZNF667, ZNF670, ZNF678, ZNF695, ZNF713, ZNF804A, ZNRF3, ZPBP, ZPBP2, ZRANB1, ZSCAN18
Column: pgen.1010147.s005.xlsx-S2_Table-S2_Table_N_1_325_genes_assigned_to_sex-heterogeneous_SNPs_within_a_distance_of_25Kb
Caption: reduce noise in our downstream gene-based analyses. We combined the list of corresponding genes (**S2 Table**)  N = 1,325 genes assigned to sex-heterogeneous SNPs within a distance of 25Kb.(XLSX)  Click here for additional data file

Paper: PMC9070888 (part 4 of 4)
